Paper: PMC11142739
Source: Rummagene, which extracts columns of genes from supplementary tables. Genes are given as human symbols even where the study used another organism, and not in the table's order.

Column: jci-134-168649-s012.xlsx-Fig2G-AR-V7_specific_gene-set_17-gene; jci-134-168649-s012.xlsx-Fig8D-V7_specific_gene-set_17-gene
Genes (17): CD55, CNN2, CHAC1, SLC1A5, RELB, TNFRSF12A, SOX9, PRR15, ARHGEF2, SIPA1L2, FZD4, HSPA2, FSTL3, NFKBIB, PCDH1, PGAP6, MSX1

Column: jci-134-168649-s012.xlsx-Fig3C-EMT_Metastesis_gene-set_37-gene; jci-134-168649-s012.xlsx-Fig8D-EMT_Metastasis_gene-set_37-gene
Genes (37): VEGFA, FSTL3, SERPINH1, PMEPA1, TNFRSF12A, DAB2, ECM1, PVR, LAMC2, TPM2, TPM4, SOX9, SLIT3, MMP2, TIMP3, COL1A1, RHOB, SGCG, TPM1, COL25A1, PMP22, CDH2, MSX1, GADD45A, NNMT, FERMT2, COL6A2, ENO2, SHH, SAT1, GEM, TGM2, COL4A2, SERPINE2, COL7A1, ACTA2, SERPINE1

Column: jci-134-168649-s012.xlsx-Fig3D-Unnamed_0; jci-134-168649-s012.xlsx-Fig3H-Unnamed_0
Genes (5): COL25A1, CDH2, COL4A2, SOX9, SHH

Column: jci-134-168649-s012.xlsx-Fig8D-Androgen_Response_AR-V7_activated_gene-set_64-gene
Genes (64): HERC3, ELL2, PIAS1, SGK1, HOMER2, IDI1, PMEPA1, AKAP12, ABCC4, PDLIM5, KRT19, TMPRSS2, RAB4A, KRT8, PTPN21, ANKH, HMGCS1, FKBP5, DBI, MAP7, ARID5B, HPGD, STK39, B2M, STEAP4, CDK6, TMEM50A, APPBP2, SLC26A2, SRP19, MAF, HMGCR, ABHD2, RRP12, NGLY1, LIFR, SLC38A2, PGM3, INSIG1, MERTK, ZBTB10, SPDEF, B4GALT1, TPD52, CCND3, GPD1L, SRF, SAT1, CDC14B, FADS1, ELOVL5, H1-0, ITGAV, MYL12A, ACSL3, SORD, RPS6KA3, INPP4B, SPCS3, BMPR1B, ADRM1, DHCR24, VAPA, ACTN1

Column: jci-134-168649-s012.xlsx-Fig8D-Lipid_Synthesis_gene-set_32-gene
Genes (32): ELOVL7, ACSS2, FDPS, CYP1A1, OLAH, FASN, MBOAT2, FADS1, MSMO1, NSDHL, CHKA, GNE, HMGCS1, ETNK1, PLP1, DHCR7, EBP, ACSL3, CDS1, SC5D, SCD, CMAS, AMACR, HMGCS2, LPCAT3, DPM3, DHCR24, ELOVL5, NANS, IDI1, LSS, FADS3
